Paper: PMC6905649
Gene lists read by software from the paper's tables and supplementary files (Rummagene). Names were converted to human gene symbols, whatever the organism studied; row order is not kept.

Column: elife-49898.nxml--Unnamed_2; elife-49898-supp1.xlsx-TS11-Unnamed_1
Caption: only one SNP (rs3403289 at 2q36.1 PAX3) showed nominally significant (Cochran's Q test p=0.04, **Table 1**)  SNPs significantly associated (p<5×10−8) with facial shape phenotypes from European discovery GWAS meta-analysis (RS, TwinksUK, ALSPAC, and PITT), and their multi-ethnic replication (UYG, CANDELA and QIMR)Nearest GeneCASZ1ARHGEF19RPE65LRRTM4KIAA1715CMSS1INTURNF144BKIF6CSMD1DCAF4L2SUPV3L1TBX3LINC00371C14orf64SALL1RPGRIP1LTBX15PAX3SFRP2ROR2CASC17SOX9PAX1
Genes (22): ARHGEF19, C13orf42, CASZ1, CMSS1, CSMD1, DCAF4L2, INTU, KIF6, LNPK, LRRTM4, PAX1, PAX3, RNF144B, ROR2, RPE65, RPGRIP1L, SALL1, SFRP2, SOX9, SUPV3L1, TBX15, TBX3

Column: elife-49898-supp1.xlsx-TS7-Unnamed_6
Caption: characteristics and phenotyping details for all cohorts are provided in Materials and methods and **Supplementary file 1**  Supplementary Tables.Includes: Supplementary Table 1. Characteristics of the all cohorts. Supplementary Table 2 Characteristics of 78 facial phenotypes in RS. Supplementary Table 3 Effects of 6 covariates to 78 facial phenotypes in RS. Supplementary Table 4. Phenotype correlations between all facial phenotypes in RS. Supplementary Table 5. Genetic correlation between all facial phenotypes in RS. Supplementary Table 6. Twins heritability and SNP-based heritability of all facial phenotypes in TwinsUK and QIMR. Supplementary Table7. 494 SNPs associated (p<5e-8) with facial shape phenotypes in meta-analysis of GWAS. Supplementary Table 8. Replication of reported variants of facial variation. Supplementary Table 9. GWAS Catalog entries (release on 2018-01-01), for polymorphisms that were significantly associated with facial traits in meta-analyses. Supplementary Table 10. Significant pleiotropic effect of study-wide suggestive SNPs on GeneATLAS traits. Supplementary Table 11. Frequency distribution of 24 top-associated SNPs. Supplementary Table 12. Population differentiation and positive selection at the suggestive significant GWAS SNPs. Supplementary Table 13. Replication of reported variants of NSCL/P trait. Supplementary Table 14. Multiple linear regression for 31 top-associated SNPs fitting with SEX and AGE in RS. Supplementary Table 15. Enrichment of the genes annotating the associated 24 regions. Supplementary Table 16. Significant expression quantitative trait loci effects for 494 SNPs significantly associated with facial traits and the target genes. Supplementary Table 17. Overviews of 5 selected candidate regulatory SNPs. Supplementary Table 18. Luciferase reporter assay results overview presented as relative luciferase activity fold change compared to construct containing less active allele ± standard deviation. Supplementary Table 19. Key Resource Table for functional experiments
Genes (19): ARHGEF19, C13orf42, CMSS1, CSMD1, DCAF4L2, INTU, KIF6, LNPK, LRRTM4, PAX1, PAX3, RNF144B, ROR2, SALL1, SFRP2, SOX9, SUPV3L1, TBX15, TBX3

Column: elife-49898-supp1.xlsx-TS8-Unnamed_8
Genes (82): ADAM15, ARHGEF11, ARHGEF28, ASB7, ASPM, BMP4, BMP7, BNC2, CACNA2D3, CCDC68, CEP112, COL17A1, CRB1, DCHS2, DHX35, DICER1, DKK1, DLC1, DMRT2, EDAR, EMCN, EPHB3, EYA1, FARSB, FAT4, FBXO8, FOXA1, FOXL1, FOXP1, FREM1, GLI3, GLIS1, GLIS3, GREM1, GSC, GSTA4, GSTM2, HAND1, HDAC8, HMGA2, HNRNPR, IRS2, ITM2A, KCTD15, LEKR1, LRMDA, LYPLAL1, MAFB, MSRA, MSX2, MVB12B, NRG1, PAX1, PAX3, PDE8A, PKDCC, PPP1R3B, PRDM16, PRKN, QTMAN, RAD51B, RASSF9, ROBO1, ROR2, RSRC1, SATB2, SCHIP1, SCRG1, SEM1, SFRP2, SMIM23, SOX9, SUPT3H, TASP1, TBX15, TMTC2, TNFSF12, TP63, TRPC6, VEGFC, WDR27, ZNF536

Column: elife-49898-supp1.xlsx-TS12-Unnamed_1
Genes (6): INTU, PAX1, PAX3, RPE65, RPGRIP1L, SALL1

Column: elife-49898-supp1.xlsx-TS13-Unnamed_5
Genes (35): ABCA4, ADTRP, ARID3B, COL8A1, CYRIA, DCAF4L2, EPHA3, FAABTP, FGF10, FGFR1, FOXE1, GADD45G, GOSR2, GSC, IRF6, KRT18, MAFB, MKNK2, MSX1, MYC, NTN1, PAX7, PTCH1, RAD54B, RPS26, SFI1, SHTN1, SPRY2, TAF1B, TANC2, THADA, TP63, UBL7, VAX1, VIRMA

Column: elife-49898-supp1.xlsx-TS16-Unnamed_1
Genes (5): ARHGEF19, FBXO42, SZRD1, WARS2, WLS
